Paper: PMC12210305
Source: Rummagene, which extracts columns of genes from supplementary tables. Genes are given as human symbols even where the study used another organism, and not in the table's order.

Column: main.nxml-Table_2-Target
Genes (6): MAOA FBXO25 MAPK14 NLK CBR3 CNDP2
